Source: Rummagene, which extracts columns of genes from supplementary tables. Genes are given as human symbols even where the study used another organism, and not in the table's order.

Genes (7): ST6GAL1, TGM3, IL32, DNASE1L3, ACP3, PPOX, GAPDH
Column: main.nxml-Table_1-Gene

Genes (6): TGM3, PPOX, ACP3, DNASE1L3, IL32, ST6GAL1
Column: main.nxml-Table_2-Genes; main.nxml-Table_3-Trait1

Paper: PMC11382026
